Paper: PMC4795776
Gene lists read by software from the paper's tables and supplementary files (Rummagene). Names were converted to human gene symbols, whatever the organism studied; row order is not kept.

Column: pone.0151760.s006.xlsx-Sheet1-Gene_Name
Caption: segments of TMPs that are nevertheless annotated as polymorphisms in the UniProt database (see **S6 File**)  Phenotypic variance and minor allele frequency of the glycine to arginine polymorphisms within the UniProt database.Glycine to arginine changes annotated as polymorphisms in the UniProt database. The table contains the gene name, the UniProt accession of the protein, the UniProt variant identifier, the rsID of the polymorphism (if applicable), phenotypic variance with the PubMed identifier and the minor allele frequency (if applicable) from the Ensembl database (version 83, release: December 2015).(XLSX)  Click here for additional data file
Genes (12): MC1R, OR10G4, OR5H14, ABCG8, SLC22A1, RHBG, ABO, MYEOV, SLC47A2, SLC2A9, ABCC11, SLC33A2

Column: pone.0151760.s001.xlsx-disease-Gene_Name
Caption: including 10952 polymorphisms and 8561 disease associated variants in 3153 and 642 TMPs, respectively (**S1 File**)  Topological annotation of polymorphisms and disease associated mutations.Human protein variation data was downloaded from the UniProt database release 29-Oct-2014. The topology information was obtained from the HTP database version 1.0. The creation of this file is described in the Materials and Methods section of this paper. The abbreviations for the Topology_type are I (inside), M (membrane), O (outside).(XLSX)  Click here for additional data file
Genes (640): LRAT, MC4R, CHRNB2, KCNMA1, CTNS, ACSL4, REEP1, CD46, SLC26A3, STIM1, CACNA1C, GRIA3, CLMP, MOG, OCA2, OPN1MW, EMP2, SLC6A3, MC2R, HEPACAM, BMPR1B, LDLR, SLC35C1, SLC16A1, CA12, SLC25A4, PMP22, GHR, SCARB2, CLRN1, KCNV2, KCNJ10, KCNJ1, HCN4, MBTPS2, LIM2, MCOLN1, DDOST, BSCL2, RHAG, CD8A, TRPA1, SLC11A2, ATP13A2, ARHGEF10, L1CAM, COX15, SLC26A4, ERMARD, PTCH1, WNT5A, KCNE3, KCNC3, NIPAL4, CD40LG, ADAMTS13, COX10, POMT1, MGAT2, ZDHHC9, JPH2, GJB2, MT-CO1, TMC1, ROBO2, SLC22A5, KCNQ3, KCNJ2, NT5E, PLP1, RHO, CHRNG, SLC19A3, SLC17A5, ANO3, ABCA1, KCNJ8, DSC2, UBIAD1, DHCR7, SLC34A3, CLN8, CNGB1, ABCG8, CYB5R3, SLC4A11, SCN1A, CLCN1, CFTR, MT-ND5, TLR3, CHRNA4, TMEM98, ALDH3A2, SLC67A1, CYP19A1, CHRND, ADGRV1, FZD6, TRPV3, SLCO2A1, P2RX2, MT-ND6, ILDR1, GGCX, CDON, IER3IP1, CYP2U1, ATP2A2, TRPV4, GABRG2, ATP1A2, PNPLA6, SLC52A3, CD96, CYP2R1, ATP2A1, ANKH, PIEZO1, LIFR, EDNRB, SLC26A8, POR, RXYLT1, KITLG, CLCN7, RTN2, P2RY12, AGPAT2, PEX2, RRM2B, CNGA3, CD36, SLC27A4, GPR179, ALG6, TSPAN12, DSG2, PPIB, REEP2, SLC4A1, UGT1A1, EXT2, EDAR, PTDSS1, PGAP3, CLN3, CYBB, PLD3, EPHB2, EXT1, CACNA1A, CACNG2, ADAM10, SLC3A1, ENPP1, TMEM231, POMGNT1, SGCB, CYP1B1, STRA6, PPP1R3A, NPHS1, BEST1, RYR1, IGSF1, SRD5A2, RYR2, CYP7B1, ABCA4, CACNA1F, HSD17B3, CACNA1D, B4GALT7, SPAST, HS6ST1, MERTK, PRPH2, CDH1, SCN3B, GJB4, CELSR1, EPHA2, KCNE1, EDA, GNPTAB, NDUFA1, CDH23, PGAP2, ITGA8, SLC2A9, SGCA, ABCG5, ANO5, EPOR, NNT, PLN, BMPR1A, CLCN5, GRIN1, IL10RA, SYNE2, SYNE1, PKHD1, SGCE, MT-ND4L, GALNT12, KIRREL3, TECR, CASK, NECTIN4, CSF3R, DAG1, GJA3, PROKR2, PDGFRB, ERBB4, ST14, SLC29A3, FSHR, SYP, CNNM2, BCS1L, CLDN16, CNGA1, ZFYVE27, CRB1, EFNB1, IL11RA, B3GALT6, ABCB7, SIGMAR1, SCN9A, ITGA2B, SLC52A2, GP6, KCNQ4, CLN6, SMPD1, ABCC9, G6PC3, PCDH15, ITGB3, FLVCR1, FMO3, CNNM4, SLC2A10, GUCY2D, C1GALT1C1, GPR143, WNT7A, HJV, GP1BA, FGFR2, FKRP, ATP8A2, RET, TNFRSF13B, PEX10, SLC7A14, MT-CO3, TNFRSF1A, SLC34A2, DDR2, MT-ND1, TCTN3, ST3GAL3, PSEN1, FLT4, GJA1, STS, DUOX2, COL17A1, FREM2, SLC25A20, SLC1A3, TRDN, JAG1, POMK, ENTPD1, ATP6V0A4, KCNJ11, DCHS1, KIT, ABCA3, SLC46A1, TNFRSF11A, TNFRSF4, SI, TYR, GNRHR, VPS33B, ABCC6, CHRNE, SCN2B, SLC22A12, ORAI1, DOLK, MT-ATP6, BSND, IL2RG, TREM2, RNF170, CHRNB1, LCT, MFN2, MFRP, ABCC2, SLC12A1, VANGL1, PRNP, ABCA12, SLC16A2, ECEL1, MT-ND4, ADCY5, APP, SLC2A4, SCNN1B, PCDH19, B3GAT3, TMEM70, POMT2, SCO2, LRP4, CHST3, IGF1R, SCN8A, KCNQ2, LRIT3, GJA5, KCNK9, TACR3, SGCG, ITGB2, SLC24A4, LRP5, CLCNKA, FGFR3, NTRK1, HTRA2, MT-CYB, CDH3, CSF2RA, IMPG2, NTRK2, NALCN, EMD, PROM1, ABCB4, SLC5A5, CSF1R, FAM20C, CDH15, FLRT3, GHRHR, KCNA1, MFSD8, SCN11A, CYC1, TCIRG1, CACNA1S, EVC2, CAV3, ROR2, SPTLC1, ALG11, MC1R, MT-CO2, HFE, FAT4, KCNT1, ACVR1, ATL3, PIGA, TSHR, AQP2, THBD, CHST14, KCNE2, TRPC6, GP1BB, GJC2, PTH1R, SCN1B, ATP7B, EGF, TEK, SCNN1A, GDAP1, FZD4, AMN, KCNQ1, SLC26A2, TMEM216, SLC6A5, GUCY2C, HGSNAT, PDGFRA, SLC10A2, KCNJ13, SLC4A4, DPAGT1, ATCAY, BPNT2, SLC37A4, CLDN19, SLC38A8, CYBA, DBH, TMEM43, GRM6, TRPM4, IFNGR1, SCN4B, SLC25A3, SLC33A1, SPG7, FKTN, MPZ, JAM3, CYP4V2, GRIN2B, PIEZO2, CLCN2, WFS1, PSEN2, RGR, KDR, PKD1, SCN4A, SCARF2, GJB1, KL, STT3A, CNGB3, SC5D, MT-ATP8, DGKE, OSMR, USH2A, DNAJC5, GJA8, CLDN14, SLC25A22, DPM2, SCN5A, ARSL, SLC6A19, FXYD2, SLC35A2, SLC45A2, ACVRL1, MPV17, ABCC8, GRIN2A, PKD2, CD27, GLRA1, VANGL2, SLC20A2, HEXB, ALG3, DPM3, SLC5A2, AVPR2, IL12RB1, MUSK, ZMPSTE24, PRLR, HSD11B2, TMPRSS6, CACNA1H, ENG, PTPRQ, TNFSF11, FLVCR2, TGFBR2, FCGR3A, GABRA1, NLGN3, GNS, MAN1B1, SLC2A2, CPT1A, KCNK3, ABCB6, GHSR, SEMA4A, RHBDF2, ITGA3, NPC1, ALG8, RXFP2, GLRB, DLL3, GABRB3, EPCAM, AIFM1, ALG9, ITPR1, CA4, PIGN, LRP2, TMIE, ATL1, NSDHL, TFR2, OPN1SW, GK, ACVR2B, IL31RA, NT5C3A, MPDU1, LAMP2, EVC, ROBO3, NPR2, PEX16, WNT4, MEGF10, DYSF, TRPM6, GOSR2, CD40, KCND3, ANTXR2, ATP2B3, NOTCH3, SLC17A8, COX4I2, SLC40A1, TSPAN7, PORCN, TECTA, XK, LHCGR, AFG3L2, SLC36A2, MOGS, KCNJ5, SLC5A1, OTOF, TMEM138, IYD, TMEM165, CYP4F22, EBP, GP9, LBR, COQ2, CD79B, SLC30A2, NIPA1, NOTCH2, MIP, TPO, TMEM67, PIGT, MPC1, SPINT2, MT-ND2, PIGO, SLC7A9, LRP6, CHST8, SLC7A7, INSR, TGFBR1, MPL, TREX1, AGTR1, SLC19A2, CHRNA2, CHRNA1, SCN2A, NCSTN, VAPB, IFNGR2, NPHS2, CANT1, ABCB11, FA2H, SCN10A, SLC12A3, ARHGAP26, LPAR6, SFTPC, ECE1, FGFR1, PHEX, GABRD, KISS1R, DHCR24, PRRT2, DSE, LARGE1, MLC1, CD207, AQP5, AMHR2, PIGV, MET, SDHD, OCLN, IL21R, LRTOMT, ATP8B1, GJB6, SLC6A2, ATP1A3, TYRP1, GJB3, MT-ND3, ADGRG1, LHFPL5, RFT1, ATP7A, TBXA2R, HSD3B7, SLC34A1, SGCD, TRPM1, SLC6A8, CASR, ATP2C1, MEGF8, CORIN, KCNH2, BMPR2, ANO10, G6PC1, SYT14, ALK, VKORC1, PEX13, ABCD4, SLC39A4, SLC2A1, ALG12
